Paper: PMC9574487
Gene lists read by software from the paper's tables and supplementary files (Rummagene). Names were converted to human gene symbols, whatever the organism studied; row order is not kept.

Column: CTM2-12-e1086-s010.xlsx-Table_S5-Unnamed_7
Caption: camrelizumab plus apatinib were enrolled from our Phase II RESCUE trial. 4 Supplementary Table **S1**  Supporting Information  Click here for additional data file
Genes (1041): A4GALT, ABCA1, ABCA2, ABCC12, ABCC2, ABCC8, ABI3BP, ABLIM1, ABTB3, ACE, ACOT12, ACTA1, ACTL8, ACVR1, ADAM19, ADAM23, ADAM30, ADAM8, ADAMTS12, ADAMTS14, ADAMTS16, ADAMTS19, ADAMTS6, ADAMTSL3, ADAMTSL4, ADARB2, ADCK1, ADCY1, ADCY10, ADCY2, ADCY3, ADD2, ADGRA3, ADGRB3, ADGRD1, ADGRG6, ADGRV1, ADK, ADNP2, ADPRHL1, ADRA1B, AFG1L, AGBL2, AGTRAP, AHCTF1, AIFM3, AIM2, AK9, AKAP11, AKAP13, AKR1B10, AKR1C4, AKR1D1, ALB, ALDH1L1, ALDH3B2, ALG3, ALMS1, ANKRD12, ANKRD18B, ANKRD36, ANKRD52, ANO4, ANP32E, ANXA3, AP1G1, AP3B1, APBA1, APBB2, APC, APC2, APCDD1L, APOA1, APOB, APOBEC1, APOL1, ARAP1, ARF1, ARGFX, ARHGAP35, ARHGAP42, ARHGAP9, ARHGEF10, ARHGEF5, ARHGEF7, ARID1A, ARMC6, ARSF, ARSH, ASPG, ASPHD2, ASPM, ATAD5, ATG2B, ATP11A, ATP12A, ATP13A4, ATP13A5, ATP5F1A, ATP5F1E, ATP6V1C1, ATP7B, ATRNL1, ATXN10, ATXN2, AXIN1, AXL, AZGP1, BCAR3, BCL9L, BIVM, BLM, BLTP2, BNC1, BPIFB3, BRI3, BSG, BTAF1, BTLA, BTN2A1, C10orf62, C12orf71, C14orf39, C18orf54, C1orf167, C5orf58, C8B, C8orf34, CACHD1, CACNA1C, CACNA1G, CACNA1H, CACNB2, CACNG3, CACNG7, CACNG8, CALN1, CAMKK1, CAMSAP1, CAPN7, CAPZA1, CARD11, CARF, CARMIL2, CARNS1, CASP4, CASP8, CASQ2, CATSPERB, CATSPERT, CBY2, CCDC110, CCDC40, CCDC62, CCL22, CCNG2, CCR1, CD180, CD6, CDC23, CDH10, CDH12, CDH6, CDK4, CDYL, CEACAM5, CEACAM6, CELSR2, CEP164, CEP250, CEP78, CERT1, CFAP47, CGN, CHD8, CHD9, CHPF2, CHRNA10, CHTOP, CIAO2A, CKB, CLCA4, CLCN5, CLEC4C, CLMP, CLSTN2, CLTA, CMKLR1, CNBD1, CNOT10, CNOT3, CNR1, CNTN1, CNTN6, CNTNAP5, COBL, COL11A1, COL12A1, COL17A1, COL18A1, COL22A1, COL4A5, COL5A2, COL6A5, COLGALT2, COMTD1, COPA, CPAP, CPB1, CPN1, CRYAA, CRYBB1, CSF3R, CSMD1, CSMD3, CST2, CST9, CTDSP1, CTNNA3, CTNNB1, CTSK, CUBN, CUX1, CWH43, CXCR2, CYFIP2, CYP3A5, CYP4A11, DAGLA, DCDC1, DCHS2, DCTN2, DDX1, DDX3X, DECR1, DEGS1, DEK, DERL2, DGKE, DHX37, DISP2, DISP3, DLD, DLG1, DLGAP2, DMAP1, DMD, DNAH1, DNAH10, DNAH3, DNAH6, DNAH7, DNAH9, DNAJB12, DNAJB8, DNASE1L3, DNER, DNHD1, DNM2, DNMT3B, DOCK10, DOCK11, DOCK2, DOCK5, DOCK7, DOCK8, DOT1L, DPF3, DPH6, DPP4, DPYD, DSCAM, DSCC1, DSP, DST, DTL, DYNC1I2, DYNC2H1, DYNC2I2, DYRK1A, EBF1, ECE1, ECH1, EDEM2, EDRF1, EFCAB5, EFCC1, EIF2AK3, ELAVL4, ELFN2, ELP1, EMILIN3, EML1, ENKUR, ENPP2, ENTHD1, ENTR1, EP400, EPAS1, EPG5, EPHA3, EPHA5, EPS8L1, ERBB4, ERICH6, ERN2, ETV1, EVI2B, F13A1, F2, F8, FABP4, FAF1, FAM13B, FAM171A2, FAM20C, FAM91A1, FANCD2, FASN, FASTKD5, FAT3, FAXDC2, FBN2, FBXL3, FBXL5, FBXO38, FBXO9, FCHSD2, FCRL3, FDXR, FGD1, FGD6, FHOD3, FKBP10, FLNA, FLT4, FLYWCH1, FMN1, FMO3, FNIP1, FOS, FPR2, FREM2, FRMPD4, FRY, FSIP2, FTHL17, FTSJ3, FUS, FUT4, FYB1, FYB2, FYCO1, FZD3, GABBR1, GABRB2, GABRG2, GABRP, GAD2, GAL3ST3, GALE, GALNT1, GAREM2, GARIN3, GARIN5B, GATAD1, GATAD2A, GBF1, GCNT1, GDF10, GDF5, GEMIN5, GH2, GJC1, GK2, GLI3, GLT6D1, GNB1, GNPTAB, GOLGA3, GPD2, GPR156, GPRC6A, GPRIN2, GRIK2, GRIN2B, GRIP1, GRM5, GTF3C1, GTPBP10, GTPBP4, GUF1, H1-7, HACE1, HAS2, HCAR1, HCN1, HDAC4, HDAC9, HDGF, HDLBP, HDX, HECW1, HEG1, HELZ, HEMK2, HERC1, HERC2, HERC6, HEXA, HFM1, HGF, HK1, HK2, HKDC1, HLX, HMCN1, HNF1A, HNRNPA2B1, HNRNPM, HOOK1, HORMAD1, HOXB1, HOXB6, HP1BP3, HTR1B, HTRA4, ICE2, IFI44, IFIT1, IGF1R, IGF2R, IGFBPL1, IGFN1, IL10RA, IL11, IL17C, IL21, IMPG1, INPP5A, INPP5J, INTS10, INTS11, INTU, IPO11, IPO5, IPO7, IQGAP3, IRF2, ISOC1, ITGA2, ITGA4, ITGAE, ITIH5, ITPRIPL1, IVL, JAG2, KAT6B, KCNA2, KCNAB3, KCNE5, KCNH3, KCNH7, KCNH8, KCNK18, KCNQ3, KCNT1, KCNU1, KDM3B, KDM5A, KDR, KIAA1614, KIAA1958, KIF19, KIF21A, KIT, KLHL14, KLHL31, KLHL33, KNL1, KPNA1, KPNA6, KPNA7, KRT1, KRT33A, KRT75, KRTAP10-1, KRTAP19-1, KSR1, KTN1, KYAT3, LAMA2, LAMB4, LARP1, LCLAT1, LCMT2, LCT, LEMD3, LETMD1, LGI2, LGR5, LGR6, LHX3, LIFR, LINGO2, LMBR1, LMNB2, LMTK3, LRFN5, LRIT3, LRP4, LRP6, LRRC27, LRRC55, LRRIQ1, LRRTM4, LRTM3, LTB4R, LTK, LZTS2, MACF1, MAFG, MAGEE1, MAMDC2, MANSC4, MAP1A, MAP2K7, MAP3K1, MAPK8IP1, MASP1, MASP2, MAT2A, MBD5, MC4R, MCM6, MED12L, MED13, MED13L, MEF2B, MEFV, MEGF10, MEI1, MEP1A, MEX3B, MGAM, MIA3, MICAL2, MINDY4, MIPEP, MKS1, MMD2, MMP16, MOCOS, MON2, MS4A14, MSGN1, MSL3, MTM1, MTNAP1, MTTP, MUC16, MUC17, MUC19, MUC5B, MX2, MYBPHL, MYCBP2, MYO10, MYO16, MYO19, MYO6, MYO7A, MYT1L, N4BP2, NAA11, NACAD, NALCN, NAPA, NAT9, NAV3, NBAS, NBEAL2, NCAN, NCAPG2, NCEH1, NCOA1, NCOA2, NCOR1, NCOR2, NDUFA8, NEURL1, NFATC1, NFE2L1, NFE2L2, NFX1, NHS, NHSL3, NIBAN1, NIN, NIPSNAP2, NLRC4, NLRP10, NLRP11, NLRP13, NLRP3, NLRX1, NOL6, NOTCH2, NPAT, NPFFR1, NPHP4, NPR2, NPSR1, NRCAM, NRROS, NRXN3, NSL1, NSRP1, NTS, NUDCD1, NUF2, NWD1, NXPH1, NXPH4, OAS1, OAS3, OGDH, OPA1, OPLAH, OPTC, OR10R2, OR11G2, OR2T6, OR2V1, OR2W3, OR4C16, OR4C6, OR4N2, OR52K2, OR5AS1, OR5AU1, OR5D18, OR5H15, OR5I1, OR5M11, OR6F1, OR6K6, OR8J3, OR8U1, OR8U3, OR9A2, OTX2, P3H4, PACRGL, PADI1, PAH, PAK2, PALM2AKAP2, PAN2, PAPOLB, PAX7, PBLD, PCBP1, PCDH11X, PCDH17, PCDHB1, PCDHB11, PCDHB13, PCF11, PCLO, PCNX1, PCNX3, PDE10A, PDE2A, PDE4DIP, PDE6B, PDGFRA, PDS5B, PDZK1IP1, PER2, PGAP1, PGF, PHACTR1, PHF3, PHRF1, PHTF1, PIBF1, PIDD1, PIGM, PIGN, PIGP, PIK3C2A, PIK3CA, PIK3CB, PKD1L3, PKHD1, PKP2, PKP3, PLAAT5, PLAC1, PLCB1, PLCD3, PLD1, PLD2, PLEC, PLEKHG1, PLXNA4, PLXNB1, PLXNB3, PNPLA3, PNPLA7, POGK, POLR1A, POT1, PPM1F, PPM1N, PPP1R13L, PPP1R3A, PPP2R3C, PPP2R5C, PRICKLE2, PRKCD, PRKDC, PROS1, PRPSAP2, PRR30, PRRC2B, PRSS33, PRUNE2, PSEN2, PSG7, PTCD2, PTCH2, PTCHD1, PTGFRN, PTGS2, PTPN13, PTPN4, PTPRB, PTPRT, PXDNL, PXK, QDPR, QRICH1, RAB20, RABL3, RAC2, RAD18, RAD54L, RAG1, RAG2, RASSF7, RBBP6, RBM23, RBM27, RELN, REP15, RET, RFC2, RFC4, RFPL4B, RFX2, RGMA, RGS22, RHPN2, RIC1, RIMKLB, RIMS1, RIMS2, RIPK3, RNASE6, RNF111, RNF150, ROBO3, ROR2, RORB, ROS1, RPL24, RPS6KA3, RPS6KA6, RRAGC, RRBP1, RTEL1, RUNX1T1, RXRB, RYR2, RYR3, SAA2-SAA4, SACK1B, SAMD9L, SATB2, SCN10A, SCRIB, SDAD1, SDHAF3, SDK2, SEC14L5, SEC16A, SEMA3A, SEMA3D, SERPINB2, SERPINB4, SERPINB7, SERPINI1, SETD2, SF3B1, SFMBT1, SGO1, SH2D3A, SH3BP5, SHISA5, SHISA6, SI, SIN3A, SIN3B, SIX4, SLAIN2, SLC12A7, SLC13A3, SLC14A1, SLC17A6, SLC22A7, SLC25A26, SLC26A2, SLC26A8, SLC29A1, SLC35B4, SLC37A4, SLC43A1, SLC4A7, SLC6A3, SLC6A4, SLC7A9, SLC9A3, SLCO4C1, SLCO5A1, SLFN11, SLFN12, SLITRK1, SLITRK6, SMARCA4, SMARCAD1, SMC3, SMYD1, SNAI3, SNAP91, SNRPC, SNX13, SNX9, SOCS2, SORL1, SOX11, SPAG9, SPANXN5, SPATA16, SPATA17, SPATA2L, SPEM1, SPIDR, SPINK5, SPTA1, SPTBN2, SRBD1, SRSF12, ST6GAL2, ST6GALNAC5, ST8SIA6, STARD13, STAT3, STATH, STC1, STIM2, STK4, STX6, SUDS3, SUPT5H, SUPV3L1, SUSD5, SVEP1, SYT16, TACC2, TACC3, TAF2, TAFA4, TAS2R16, TAT, TBC1D1, TBC1D17, TBC1D4, TBC1D9, TBCD, TBCK, TBXA2R, TDRD9, TEAD3, TEC, TEP1, TEX55, TGFBR2, TGM6, TGM7, THBS1, THNSL1, TIPARP, TLE3, TM7SF2, TMEM119, TMEM132C, TMEM167A, TMEM17, TMEM225, TMEM60, TMEM79, TMEM87A, TMEM87B, TMOD2, TMPRSS11E, TMPRSS15, TMPRSS3, TNFRSF21, TNNI2, TNRC18, TOR3A, TP53, TPCN1, TPTE, TRAPPC8, TREML1, TRIM11, TRIM33, TRIM64C, TRIM67, TRIM77, TRIO, TRIP11, TRPC3, TSC1, TSC2, TSC22D4, TSGA10, TTC1, TTC12, TTLL6, TTN, TUBB2B, TUT7, TXNDC16, TYR, UBB, UBE2C, UBE2E2, UBE2H, UBE2I, UBR5, UBXN4, UCKL1, UGT2A3, UIMC1, ULBP3, UNC119B, UNC13C, UNC13D, UNC5C, UNC80, UNKL, UPF3B, UQCRC2, URGCP, UROC1, UROS, USF3, USH2A, USP24, USP28, USP50, UVRAG, VAX2, VGLL2, VIPR2, VPS18, VSTM2B, VWA5B1, WDR36, WDR88, WNT5B, WNT7B, WNT9A, WRAP53, XKR4, XPO1, XPO7, YBX3, YJU2, ZBTB44, ZBTB49, ZC3H3, ZC3H7A, ZC3H7B, ZDBF2, ZDHHC15, ZFAT, ZFC3H1, ZFPM2, ZFYVE26, ZIC4, ZNF133, ZNF17, ZNF226, ZNF236, ZNF251, ZNF257, ZNF268, ZNF318, ZNF324B, ZNF334, ZNF337, ZNF34, ZNF385B, ZNF44, ZNF462, ZNF536, ZNF568, ZNF592, ZNF597, ZNF619, ZNF653, ZNF672, ZNF677, ZNF701, ZNF703, ZNF761, ZNF766, ZNF773, ZNF804A, ZNF85, ZNF90, ZNF93, ZPBP, ZSCAN12, ZSWIM5, ZZZ3

Column: CTM2-12-e1086-s010.xlsx-Table_S7-Unnamed_2
Caption: camrelizumab plus apatinib were enrolled from our Phase II RESCUE trial. 4 Supplementary Table **S1**  Supporting Information  Click here for additional data file
Genes (253): ABCA13, ABCC1, ABL2, ACIN1, ACTG2, AMER1, APC, AR, ARAP3, ARHGAP35, ARID1A, ARID1B, ARID2, ASXL1, ATM, ATR, ATRX, AURKA, AXIN1, AXIN2, AXL, B2M, BAP1, BARD1, BCOR, BCR, BLM, BRAF, BRD2, BRD4, BRIP1, BTLA, C8orf34, CADM2, CARD11, CASP8, CBFB, CBL, CCND1, CCNE1, CD22, CDH11, CDH23, CDK12, CDK13, CDK4, CDKN1B, CDKN2A, CEBPA, CIC, CLDN18, CREBBP, CSF1, CSF1R, CSMD1, CTCF, CTNNA1, CTNNA2, CTNNB1, CYLD, CYP2C8, DAXX, DDR1, DDR2, DDX3X, DDX5, DNAH6, DNMT3A, DOT1L, DPYD, DRGX, ELAC2, EMSY, EP300, EPAS1, EPCAM, EPHA3, EPHA5, EPHB2, EPOR, ERBB3, ERBB4, ERCC1, ERG, ESR1, ETV5, EXT1, EXT2, FANCA, FANCC, FANCD2, FANCM, FAS, FAT1, FAT2, FBXW7, FGF10, FGFR1, FGFR4, FH, FLCN, FLNC, FLT1, FLT3, FLT4, FMN2, FRG1, GATA3, GPX1, GRB7, GRIN2A, H2AC11, H2BC12, HDAC4, HGF, HOXA3, HOXB13, HSP90AA1, IFNGR1, IGF1R, IKZF1, IL7R, IMPG1, INPP4A, INPP4B, IRF4, IRS2, JAK1, JAK2, KAT6A, KAT6B, KDM5A, KDR, KEAP1, KIT, KMT2A, KMT2C, KRAS, KRTAP5-5, LCP1, LGALS8, LRP1B, LRRC7, LRTM3, MAP2K1, MAP2K4, MAP3K1, MDM2, MDM4, MLH3, MLLT3, MRE11, MS4A1, MSH2, MSH3, MSH6, MTOR, MUC5B, MYC, MYCN, MYD88, NBN, NCOR1, NF1, NFE2L2, NOTCH1, NOTCH2, NOTCH3, NOTCH4, NRAS, NSD1, NTRK1, NTRK2, NTRK3, OGDH, OPCML, OR11G2, OR6F1, PALB2, PAX5, PBRM1, PCSK6, PDGFRA, PDILT, PGR, PIK3CA, PIK3CB, PIK3CG, PKHD1, PLCG1, PMS1, POLD1, POLE, PPM1D, PPP1R17, PPP6C, PRF1, PRKAA1, PSMB5, PTCH1, PTCH2, PTEN, PTGS2, RAD51, RAD51D, RAF1, RASA1, RB1, RET, RHOT1, RNASEL, RNF43, ROBO3, ROS1, SDHD, SEMA3A, SERPINB3, SERPINB4, SETD2, SF1, SH3PXD2A, SLIT2, SLX4, SMARCA4, SMO, SOX2, SPTA1, SRC, SRSF2, STAT3, SYK, TAF1L, TCF7L2, TERT, TET2, TFE3, TGFBR2, TMEM127, TMPRSS2, TOP2A, TP53, TP63, TPR, TSC1, TSC2, TXNIP, VDAC2, WSCD2, XPC, XPO1, XRCC1, YBX1, ZFHX3
